Paper: PMC10817531
Gene lists read by software from the paper's tables and supplementary files (Rummagene). Names were converted to human gene symbols, whatever the organism studied; row order is not kept.

Column: marinedrugs-22-00028.nxml-Table_4-GPCR_Target
Genes (8): CNR1, HTR2A, GPR119, FFAR4, CCR9, CHRM4, HTR2C, QRFPR
